Gene lists read by software from the paper's tables and supplementary files (Rummagene). Names were converted to human gene symbols, whatever the organism studied; row order is not kept.

Genes (51): ATP5F1B ATP5MC3 C1QBP CBX3 CCNB1 CCT5 CDC20 CDKN3 CHAF1A CKS1B CKS2 COX8A CYC1 DNMT1 DYNLL1 EBNA1BP2 ELOC HMGB2 KIF2C LMNB2 MCM3 MCM4 MCM7 MRPL12 NDUFS8 PAICS PCLAF PCNA POLR2G PRMT1 PSMA1 PSMB2 PSMB5 PSMB6 PSMD14 RANBP1 SNRPA SNRPB SNRPC SNRPD2 SNRPD3 SNRPE SNRPF SNRPG SRSF9 TBCB TUBG1 TXNRD1 TYMS UBE2C UBE2S
Column: 1476-4598-5-55.nxml--Gene_Symbol
Caption: to be significant in (CL - T) comparison. This list is shown in Table **5**  Genes that were identified by SAM in both (T - N) and (CL - N) comparisons but not in (CL - T) comparisons; (T - N ∩ CL - N) – (T - N ∩ CL - N ∩ CL - T)DOWNADH1BALDH4A1ANPEPASSATP6V1B1C7CLCNKBENGEPHX2FABP1GATA3GATMGPX3GSTA2HMGCS2HPDKCNJ1MT1GMT1XPAHPALMPCK2PRODH2PTHR1SERPINA5TACSTD1UGT2B7UMOD

Genes (5): GALNS GP9 LCAT RND2 UPP1
Column: 1476-4598-5-55.nxml--Breast

Genes (27): APP AQP1 ARHGEF6 ATP6V1B2 BRD2 CTNNB1 CXCL12 DUSP1 EGR1 EGR3 IGFBP4 JUND KHSRP KIT KRT15 KRT5 MXI1 MYH11 NFIB NSMAF PCBP1 SERPINA3 SNTB2 SOX9 SPARCL1 VWF ZFP36
Column: 1476-4598-5-55.nxml--CNS

Genes (29): ACTB CAPRIN1 CPSF1 DDX11 ECE1 EEF1A1 EEF1G GNAI2 GNB1 GNB2 GPS1 H3-3B HNRNPF KHDRBS1 MAZ MTOR NONO ODC1 PCBP2 RBM10 RBM5 RHOB SMARCA4 SRM TRIM28 TUBB UFM1 UPP1 YBX1
Column: 1476-4598-5-55.nxml--Colon

Genes (14): ATP5PO COX7A1 CTNNB1 GYPE ITGB7 KIAA0513 MEF2C MRPS21 MYOM2 PCP4 PVALB S100A1 SELENOP SERPINI1
Column: 1476-4598-5-55.nxml--Ovary

Genes (15): ARPC1B BCAT1 CCND1 CPNE1 CUL7 ERCC1 GPS1 MDK NAA10 PDXK PEX6 PHLDA2 S100A11 TEAD4 UPP1
Column: 1476-4598-5-55.nxml--Prostate

Genes (50): ADH1B BRD2 C7 CA2 CALCOCO2 CASC3 CELF2 CES2 CHGA CLEC3B CNN1 CRYAB CTNNB1 DMD DPYSL2 FABP4 FCGBP FGFR2 FHL1 GDI1 GPD1L HMGCS2 HSD11B2 HSPA1A IL11RA IL6R ITGA7 ITPKB LMOD1 LPL MAOA NFIB NR3C2 PCK1 PLN PLPP3 PPP1R1A PRKCB SELENOP SLC26A3 SMTN SPIB SRPX TACR2 TGFBR3 TPM1 TPM2 TSPAN7 TUBA1A ZBTB16
Column: 1476-4598-5-55.nxml--Renal

Genes (25): ACTG2 AEBP1 C7 CEBPD CNN1 DPYSL2 DUSP1 EGR1 FOS GYPC IGFBP5 JUNB LMOD1 LUM MYH11 MYLK NDN NR4A1 PLPP3 SELENOP SERPINF1 SPARCL1 TNXB ZBTB16 ZFP36
Column: 1476-4598-5-55.nxml--Unnamed_7

Genes (9): APOD CCND2 CXCL12 KCNMB1 MATN2 PTGDS PTN SERPING1 SPARCL1
Column: 1476-4598-5-55.nxml--Unnamed_9

Genes (28): ADH1B ALDH4A1 ANPEP ASS1 ATP6V1B1 C7 CLCNKB ENG EPCAM EPHX2 FABP1 GATA3 GATM GPX3 GSTA2 HMGCS2 HPD KCNJ1 MT1G MT1X PAH PALM PCK2 PRODH2 PTH1R SERPINA5 UGT2B7 UMOD
Column: 1476-4598-5-55.nxml--Unnamed_11

Paper: PMC1635729
